Paper: PMC10801028
Source: Rummagene, which extracts columns of genes from supplementary tables. Genes are given as human symbols even where the study used another organism, and not in the table's order.

Column: fonc-13-1286821.nxml-Table_1-Gene
Genes (16): ANGPTL4, APOH, CTSD, DKK1, ENO1, GDF15, LGALS3BP, MDK, MMP1, NPC2, PFKP, PTPRF, RAC1, SDC4, SERPINB5, SPINT2
